Paper: PMC9626550
Source: Rummagene, which extracts columns of genes from supplementary tables. Genes are given as human symbols even where the study used another organism, and not in the table's order.

Column: 41598_2022_21856_MOESM2_ESM.xlsx-Supplementary_Table_1-Supplementary_Table_1
Caption: cells. The experiments identified 334 and 472 genes commonly upregulated and downregulated by ≥ **1**  Supplementary Information 2
Genes (316): ABCA13, ABCB7, ABCE1, ACAP3, ACER3, ACSS3, ACVR1B, ADAM18, AFG2A, AGL, AGPAT5, ALDH4A1, ALG10, ALG10B, ANAPC10, ANKRD30BL, AP1M1, APAF1, APLF, ARFIP1, ARHGAP23, ARL6, ARPP19, ASCC3, ATG5, ATG9B, ATL3, ATP2C2, ATP4A, ATPSCKMT, BAG2, BBS7, BBX, BCAP29, BEND4, BLZF1, BOLL, BRCC3, BRIP1, BROX, CA13, CASP8AP2, CBY1, CCDC152, CCDC172, CCDC80, CCDC85C, CCNB1IP1, CCPG1, CD53, CDC42SE1, CDC5L, CDON, CENPQ, CEP290, CEP72, CGGBP1, CHAC1, CHM, CHRFAM7A, CIP2A, CKAP5, CLIC6, CLSPN, CNTN1, COL17A1, COPS2, CREB5, CROCC, CYP2W1, CYP4V2, DACH1, DCUN1D4, DDIAS, DDX43, DET1, DGKD, DND1, DRAM1, DSE, DUX4, EIF1AX, ENPP1, ERCC6L, ESCO2, FAABTP, FAHD2A, FAM111B, FAM135A, FBXO25, FBXO5, FHL2, FRS2, FYTTD1, GABPB2, GAGE12C, GASK1B, GATM, GCKR, GMFB, GNG12, GNG7, GPC3, GPCPD1, GPHN, GRID2, GSTCD, GXYLT2, HAT1, HBP1, HMGN5, HPF1, HSP90AA1, HSPA13, IFI16, ITGA2B, KANK3, KBTBD8, KCP, KIAA1143, KIAA1586, KIF16B, KIF18A, KIF3A, KLF2, KLHDC4, KRT76, KRTAP5-11, LACC1, LDHAL6A, LMBRD2, LMLN, LPAR6, LRRC1, LRRC23, LYST, MAB21L2, MAD2L1, MAEL, MANEA, MAP7D2, MAP9, MARCHF7, MBD3L2, MBD3L3, MCM8, MEI1, METTL15, MMS22L, MND1, MT-ND2, MTBP, MYB, N4BP2L1, NAA15, NAP1L4, NBPF12, NECAB1, NEDD1, NEIL3, NMRK1, NR2F2, NRG1, NRXN1, NTN4, NUDT15, NUF2, NUP107, OLAH, OLIG3, OR9K2, ORC3, OSBPL8, PAQR8, PDCD5, PDE1C, PELI2, PHACTR4, PHAX, PHF3, PIWIL1, PIWIL3, PKN2, PLA2G10, PLEKHA3, PLIN2, PODXL2, POPDC3, PPIAL4C, PRAMEF25, PRSS12, PSPC1, PTPN13, PYROXD1, PYROXD2, QRSL1, RAB42, RABGAP1L, RAD51C, RADX, RAI14, RAPGEF5, RBKS, RBM12B, RBM46, REXO4, RGL1, RGPD3, RGS16, RHOB, RIF1, RIOX2, RPH3AL, RPS4Y1, RRP12, SCAMP1, SCLT1, SEC63, SENP5, SERINC1, SESTD1, SFMBT2, SGCB, SGO1, SH2D6, SH3BGRL, SH3GL3, SHANK1, SIK3, SKAP2, SKIL, SLC7A11, SLC7A2, SLFN5, SMAD1, SMARCA5, SMC4, SNCAIP, SNCB, SPAG1, SPATA33, SPICE1, SPPL2B, SRFBP1, ST6GALNAC3, STAG2, STAT1, STEAP1, SUCLA2, SURF2, SYCP3, TAF7L, TBC1D31, TEDC2, TEFM, TEX11, TEX13A, TEX30, THBS3, THUMPD3, TIAM1, TMEM154, TMTC3, TRIM49C, TRIM64B, TRIOBP, TSGA10, TTC21B, TTK, TTLL7, TXNDC9, U2SURP, UACA, UBA3, UBA6, ULBP1, USP53, USP8, UTP11, VMP1, VRK2, WDR48, WDR76, WNT3, XAGE1B, XRCC2, YIPF4, ZBTB38, ZGRF1, ZHX3, ZKSCAN7, ZNF157, ZNF160, ZNF200, ZNF257, ZNF268, ZNF280B, ZNF311, ZNF385C, ZNF439, ZNF441, ZNF451, ZNF479, ZNF490, ZNF534, ZNF547, ZNF567, ZNF596, ZNF627, ZNF654, ZNF676, ZNF735, ZNF764, ZNF791, ZNF823, ZNF90

Column: 41598_2022_21856_MOESM2_ESM.xlsx-Supplementary_Table_2-Supplementary_Table_2
Caption: cells. The experiments identified 334 and 472 genes commonly upregulated and downregulated by ≥ **1**  Supplementary Information 2
Genes (461): AATF, ABCD3, ACLY, ACTB, ACYP2, ADCY1, ADGRG2, AHNAK, AK8, AKR7A2, ALDOC, ALG1L2, ALKBH6, ALPL, AMOTL1, ANXA4, AOPEP, AP2A1, APBB1, APOC1, APTX, AQP5, ARPC1B, ARRDC1, ASAP1, ASB6, ATG16L1, ATP9A, AURKAIP1, B3GALT2, B4GALT5, B4GALT6, BACE1, BARX1, BBOF1, BCKDHA, BCL2L12, BCL2L14, BLACAT1, BNIP1, C19orf53, C1orf115, C6orf132, CACNA2D3, CAMKV, CAPN2, CAPNS1, CAV1, CC2D1B, CCM2, CCND1, CCND3, CD52, CD99, CDC37, CDCA5, CDH23, CDK10, CEMIP2, CENATAC, CENPV, CHCHD1, CHKA, CHPF, CHST11, CKAP4, CKB, CLCN2, CLDN6, CLN8, CMTM3, CMTM7, CNIH2, CNOT3, COG4, COL1A2, COL6A2, CORO2A, CRELD2, CRIM1, CRISPLD2, CRMP1, CS, CSTF2T, CTBP1, CXXC1, CXorf38, CYB5R1, DAG1, DBF4, DDX11, DENND11, DES, DEXI, DHCR24, DHCR7, DLGAP3, DMWD, DNAJB5, DNAJC4, DNMT3L, DPYSL2, DUSP16, DUSP4, DYRK1B, EEF2K, EEIG1, EFNB1, EGLN2, EHMT2, EIF3B, EIF3F, EIF4EBP1, EMP3, ENDOG, ENO1, EPAS1, EPHX1, ERCC1, ERCC2, ETFB, EXOC7, EXOSC5, EZH2, F2R, FADD, FADS1, FADS2, FAM151B, FAM3A, FASN, FASTKD4, FBL, FBP1, FBXL12, FGF19, FKBP2, FMN1, FNDC10, FOSL2, FPGS, FXYD5, FZD2, GABARAP, GAL, GALE, GANC, GAS7, GATAD2A, GATD3, GBF1, GCC2, GEMIN7, GFPT2, GPAT4, GPI, GPRC5B, GRAMD1A, GSN, GTF2IRD2, GYPC, H1-2, H2AC25, H4C1, H4C4, H6PD, HAUS8, HCAR2, HDAC9, HEMK1, HK2, HMCN1, HMGCR, HMGCS1, HS3ST5, HSP90B1, HYOU1, ID3, IDH2, IDI1, IER2, IER3, IGDCC3, IGLON5, IKBKB, IKZF4, IRAK1, ISYNA1, ITFG2, ITLN2, KCND2, KDELR1, KIAA0513, KLHL36, KLK13, KPNA6, KRT18, KXD1, LAMTOR4, LDOC1, LIMK1, LMNA, LRATD2, LRRC75A, LSR, LTBP3, MACO1, MAFK, MAGED1, MAGED4B, MAML1, MANEAL, MAOA, MAP1S, MAPK3, MARF1, MAVS, MBOAT1, MBOAT7, MFAP5, MGST1, MICAL3, MINAR1, MLXIP, MMP2, MN1, MPDU1, MPPE1, MPST, MPV17L2, MRPL17, MSI1, MT1M, MTCH1, MUC3A, MX1, MYC, MYL6B, MYLIP, MYO18A, N4BP3, NADSYN1, NANS, NARF, NDUFB11, NECTIN1, NFKBIA, NHSL2, NINL, NLGN4Y, NME1, NODAL, NOP14, NOP2, NOSIP, NR2C2, NR2C2AP, NRM, NRN1L, NRROS, NSMF, NT5C, NUAK2, NUCB1, OR2K2, ORAI1, OTUB1, PABPC4L, PANK2, PAQR5, PAQR7, PBX2, PCED1B, PDE9A, PEPD, PFKP, PGAM5, PGBD5, PGM1, PHACTR1, PHC1, PHF13, PHOX2B, PIERCE2, PIP4P1, PIPOX, PLAT, PLAUR, PLBD2, PLCB3, PLCB4, PLCG2, PLD3, PLEKHG6, PLPP3, PODXL, POLE, PPFIBP2, PPP1R12B, PPP1R14A, PPP1R18, PPP2R1A, PPP2R2C, PPP6R3, PRAC1, PRKRIP1, PRMT7, PRPF31, PRRG3, PSMC4, PSMG4, PTGES3L-AARSD1, PTK2, PTOV1, PTPA, PTPN13, PTPRB, PTPRG, PUS3, PWP2, PWWP2A, PXMP2, PYGB, RAB34, RALGDS, RALY, RBM26, RBM47, RCN3, RCVRN, RFLNA, RFLNB, RGS12, RILP, RIPOR1, RNASE1, RNF212, RNF4, RPL7A, RRBP1, RTL8A, RTL8C, RTN4, SBNO2, SCARA3, SCARB1, SCN4A, SEC24C, SEC61B, SELENOW, SEPTIN3, SERINC2, SERPINE1, SERPINE2, SERPINH1, SERTAD3, SEZ6L, SF3B2, SFN, SGTA, SH3BGRL3, SH3GL1, SHMT2, SIAH1, SLC12A9, SLC20A2, SLC25A1, SLC26A6, SLC29A3, SLC2A14, SLC2A3, SLC35H1, SLC37A1, SLC39A4, SLC39A7, SLC4A11, SLC50A1, SLC75A1, SLC9A1, SLC9A8, SMAGP, SMIM19, SMPDL3B, SNRPA1, SNX1, SORD, SOX4, SPMIP5, SREBF2, SRRT, STYXL1, SULF1, SURF1, SURF4, SYNPR, TACC3, TAPT1, TBC1D2, TBC1D24, TCN2, TEAD2, TEAD4, TFAP2A, TFE3, TIMM10, TIMM50, TIMP1, TLCD1, TLN1, TMEM109, TMEM214, TMEM222, TMEM223, TMEM250, TNNT1, TPCN2, TRAF2, TRAF3, TRAPPC4, TRAPPC5, TRPV4, TTC28, TUBB3, TUSC1, U2AF2, UBE2M, UBTD1, UCKL1, UNC119, UNC13A, UNC45A, UNC5B, USP5, USP7, UVSSA, UXT, VAC14, VAT1, VCL, VPS28, VPS51, VPS52, VWA2, VWDE, WBP4, WDR25, WDTC1, WIPF3, WNK1, WRN, XRCC5, ZC3H3, ZDHHC12, ZDHHC3, ZFP14, ZNF384, ZNF45, ZNF513, ZNF574, ZNF821, ZSWIM6
